Paper: PMC13501859
Gene lists read by software from the paper's tables and supplementary files (Rummagene). Names were converted to human gene symbols, whatever the organism studied; row order is not kept.

Column: 13062_2026_852_MOESM2_ESM.xlsx-table_1-Correlated_Gene
Genes (1923): AARS2, ABCA10, ABCA2, ABCA5, ABCA7, ABCC10, ABCC6, ABCE1, ABHD13, ABHD16B, ABHD5, ABI1, ABL1, ABRAXAS2, ABTB1, ACACB, ACAD11, ACADVL, ACAP1, ACAP3, ACCS, ACIN1, ACSF3, ACSS1, ACTL6A, ACTR2, ACTR3, ADAM10, ADAM17, ADAM9, ADAMTS10, ADAMTS13, ADAMTS17, ADAT2, ADCK5, ADCY4, ADCY6, ADGRB1, ADGRF3, ADGRG5, ADH5, ADHFE1, ADM5, ADORA2A, ADSL, AGAP2, AGAP3, AGAP4, AGAP5, AGAP6, AGFG1, AGPAT2, AGPS, AHCY, AIG1, AJM1, AK8, AKAP17A, AKAP8, AKAP8L, AKNA, ALAD, ALDH16A1, ALG10, ALKBH6, ALS2CL, AMD1, AMIGO3, AMT, AMY2B, ANAPC10, ANAPC2, ANGPTL6, ANKDD1A, ANKK1, ANKMY1, ANKRD13D, ANKRD23, ANKRD24, ANKRD36, ANKS3, ANKS6, ANKZF1, ANO8, ANO9, ANXA7, AP1AR, AP1G2, AP4B1, AP5Z1, APBB3, APOBR, ARAP1, ARF4, ARFGAP1, ARFRP1, ARGLU1, ARHGAP30, ARHGAP33, ARHGAP4, ARHGAP45, ARHGAP9, ARHGEF1, ARHGEF10L, ARHGEF11, ARHGEF17, ARHGEF18, ARHGEF2, ARIH2, ARL1, ARL5A, ARL5B, ARL6IP1, ARL6IP6, ARMC1, ARMC5, ARMH1, ARPC3, ARPC5, ARPP19, ARRDC1, ARRDC2, ARRDC5, ARVCF, ASB16, ASB2, ASB6, ASCC1, ASIC3, ASNSD1, ASPDH, ATAD1, ATAD3B, ATF1, ATF2, ATG16L2, ATG2A, ATG4B, ATG4D, ATG5, ATL3, ATP13A1, ATP5F1B, ATP5F1C, ATP5MC3, ATP5PB, ATP5PD, ATP6AP2, ATP6V1E1, ATXN7L2, AVIL, AZI2, AZIN1, AZIN2, B3GALNT1, BAG2, BAG4, BAHCC1, BAP1, BBC3, BBS5, BCL11B, BCL2L2, BICDL2, BICRA, BLK, BLOC1S2, BLOC1S5, BLOC1S6, BLTP3B, BLZF1, BMPR1A, BRAT1, BRD1, BRD3, BRD3OS, BRF1, BRICD5, BRPF1, BTAF1, BTBD1, BTBD10, BTF3L4, BTN2A1, BTN2A2, BTNL9, BZW1, BZW2, C1D, C1QBP, C2CD2L, CABIN1, CACFD1, CACNA1F, CACNB1, CACTIN, CACYBP, CALCOCO1, CALM2, CALML6, CALU, CAMSAP1, CAMSAP3, CAMTA2, CAND1, CAP1, CAPN10, CAPN15, CAPN3, CAPRIN1, CAPRIN2, CAPZA1, CAPZA2, CARD8, CARD9, CARMIL2, CARMIL3, CARNS1, CASQ1, CASZ1, CATSPER2, CBFA2T2, CBFA2T3, CBX7, CC2D1A, CC2D1B, CCDC116, CCDC126, CCDC14, CCDC142, CCDC146, CCDC154, CCDC157, CCDC159, CCDC17, CCDC183, CCDC191, CCDC40, CCDC57, CCDC59, CCDC61, CCDC66, CCDC7, CCDC78, CCDC81, CCDC88B, CCDC88C, CCDC9, CCDC90B, CCDC9B, CCHCR1, CCL16, CCNC, CCNI, CCNL1, CCNL2, CCNYL1, CCR7, CCS, CCT2, CCT4, CD160, CD164, CD19, CD22, CD37, CD5, CD6, CDAN1, CDC27, CDC37, CDC42, CDC42BPG, CDC73, CDHR1, CDK10, CDK11A, CDK11B, CDK20, CDK2AP1, CDK3, CDK5RAP2, CDK5RAP3, CDK8, CDK9, CDRT4, CEL, CELF1, CELF6, CEMP1, CENATAC, CENPQ, CENPT, CEP131, CEP164, CEP170B, CEP20, CEP250, CES4A, CFAP119, CFAP157, CFAP410, CFAP44, CFAP70, CGNL1, CHAC2, CHAD, CHCHD2, CHCHD3, CHD2, CHD5, CHERP, CHMP2B, CHMP5, CHRNA10, CHST5, CHTF18, CHUK, CIAO2A, CIC, CIITA, CIMAP1B, CIMIP2A, CIRBP, CISD1, CISD2, CIZ1, CKAP2, CKS1B, CLASRP, CLCN6, CLCN7, CLCNKA, CLDN12, CLDN15, CLIC1, CLK1, CLK2, CLK3, CLK4, CLNS1A, CMPK1, CMTM6, CNIH1, CNKSR1, CNOT3, CNOT9, CNTRL, CNTROB, COA7, COG6, COL11A2, COL27A1, COL4A3, COLQ, COMMD10, COMMD2, COMMD8, COPB1, COPS2, COPS3, COPS4, COPS8, COPZ1, COQ10B, COQ4, COQ5, COQ8A, CORO1A, CORO7, COX7A2L, CPLX3, CPNE3, CPSF1, CPT1B, CRAMP1, CRAT, CRB2, CRIPT, CRK, CROCC, CRTC1, CRTC2, CRYGS, CSAD, CSNK1G2, CTBS, CTC1, CTDSP1, CTDSPL2, CTRL, CUL2, CUL9, CXCR3, CXCR5, CXXC1, CYB5B, CYCS, CYP21A2, CYP2D7, CYP4Z1, CYTH1, CYTH2, D2HGDH, DAB2IP, DAD1, DAPK2, DARS1, DAZAP1, DBH, DBP, DCAF15, DCANP1, DCK, DCPH1, DCST2, DCTN5, DCUN1D1, DCUN1D5, DDOST, DDX1, DDX17, DDX18, DDX31, DDX39B, DDX47, DDX51, DDX52, DEF6, DENND10, DENND1A, DENND1C, DENND3, DENND4B, DENND6B, DENR, DEPDC1, DEPDC5, DERA, DGCR8, DGKD, DGKQ, DGKZ, DHX30, DHX34, DHX38, DIDO1, DIP2A, DIS3L2, DLAT, DLEC1, DMAP1, DMPK, DMTF1, DNAH1, DNAH17, DNAJA2, DNAJC5, DND1, DNHD1, DNLZ, DNM2, DOCK6, DOHH, DOK3, DOLPP1, DOT1L, DPH3, DPH6, DPH7, DPM2, DPP7, DPY19L4, DR1, DRC4, DRG1, DSG2, DSTN, DTD2, DTX3, DUSP11, DXO, DYNC1I2, DYNC2I2, DYNLT2, DYNLT3, DYRK1B, E4F1, EBAG9, ECHDC2, ECPAS, ECT2, EDC4, EDF1, EEIG1, EFCC1, EGFL7, EGFL8, EGLN1, EHBP1L1, EHMT1, EID2B, EIF1AX, EIF2B2, EIF2S1, EIF2S2, EIF3I, EIF3J, EIF4E, EIF4G2, EIF5AL1, ELL, ELMOD2, ELMOD3, ELP1, EMC4, EMC7, EME2, EML3, ENGASE, ENKD1, ENOPH1, ENTR1, EPOR, EPS8L2, ERGIC2, ERH, ERICH1, ERLEC1, ERLIN1, ERO1A, ESCO2, ESD, ETFA, EVI5L, EVL, EWSR1, EXD3, EXOC3L1, EXOC3L4, EXOC5, EZH1, FAABTP, FAAH, FAAP100, FAM111A, FAM114A1, FAM117A, FAM156A, FAM186A, FAM193A, FAM193B, FAM204A, FAM220A, FAM221B, FAM53B, FAM78A, FASTKD2, FBF1, FBRS, FBRSL1, FBXL8, FBXO22, FBXO24, FBXO31, FBXO41, FBXO46, FBXW2, FBXW4, FBXW5, FCHSD1, FCRL1, FCRL3, FCRL6, FEM1B, FGD3, FGF17, FHIP1B, FHIP2B, FHOD1, FITM1, FIZ1, FKBP15, FLRT1, FLT3LG, FLYWCH1, FNBP1, FNBP4, FNTA, FOXD4, FOXD4L1, FOXD4L6, FOXN2, FPGS, FRRS1, FRS3, FUT7, FYTTD1, FZR1, GAB3, GABBR1, GABPB1, GABRR2, GADD45G, GAK, GALNT1, GALT, GAPDHS, GAPVD1, GARIN1A, GARNL3, GATD1, GBA2, GCNA, GCSAM, GDI1, GDI2, GGA1, GGA2, GGA3, GHITM, GIGYF1, GIMAP1, GINM1, GIPR, GLE1, GLI4, GLRX3, GLUD1, GLUD2, GMFB, GMIP, GNAI3, GNAO1, GNB3, GNG12, GNG7, GNPNAT1, GNRH1, GOLGA1, GOLGA2, GOLGA6L10, GOLGA6L9, GOLGA7, GOLGA8A, GOLGA8B, GOLM2, GOLT1B, GP1BA, GPD2, GPN1, GPN3, GPR17, GPR180, GPR25, GPR55, GPRASP1, GPSM1, GRAP, GRAP2, GRIPAP1, GRK2, GRK6, GRM2, GSE1, GSKIP, GSTCD, GTF2A2, GTF2H3, GTF2H5, GTF3C3, GTF3C5, GTPBP3, H1-7, HACD2, HAT1, HAUS5, HBS1L, HCCS, HDAC10, HDAC5, HDAC6, HDAC7, HDDC2, HDGFL2, HEATR9, HEBP2, HECTD4, HEMK1, HERC1, HEXD, HFE, HIGD1A, HIP1R, HMGXB4, HNRNPCL3, HNRNPH1, HNRNPLL, HOOK2, HPS4, HS2ST1, HSD17B12, HSD17B3, HSF4, HSFX2, HSH2D, HSPA13, HSPA8, ICAM5, IDO2, IDUA, IFFO1, IFT140, IFT172, IGFALS, IGFN1, IGHMBP2, IKBIP, IKBKG, IL11RA, IL17REL, IL9R, ILF3, INAFM1, ING5, INPP5B, INPP5E, INPP5J, INPPL1, INTS11, INTS3, INTS6L, IPO11, IPO5, IPO7, IQCN, IRF3, IRGQ, ITCH, ITGAD, ITGAL, ITGAX, ITGB1, ITIH1, ITIH4, ITPKB, IZUMO4, JAK3, JMJD7-PLA2G4B, JRK, KANK3, KAT2A, KCMF1, KCNAB2, KCNAB3, KCNC3, KCNIP2, KCTD7, KDELR2, KDM4B, KDM6B, KDM8, KEL, KHDC4, KHNYN, KIF19, KIF21B, KIFC2, KIFC3, KLHDC4, KLHL17, KLHL26, KLHL5, KLKB1, KLRK1, KMT2B, KMT2D, KMT5C, KPNA3, KPNA4, KRABD3, KRI1, KRTAP5-1, KRTAP5-10, KRTAP5-8, KRTAP5-9, KYAT1, L3MBTL1, LAMTOR1, LAMTOR3, LAT, LCAT, LCN12, LCNL1, LDB1, LDHA, LEAP2, LENG8, LEPROT, LIMD2, LIMS1, LIN9, LMAN1, LMBR1, LMF1, LMNTD2, LNPK, LPIN1, LPIN3, LRCH4, LRP2BP, LRPPRC, LRRC14, LRRC27, LRRC28, LRRC37A, LRRC37A2, LRRC37B, LRRC40, LRRC42, LRRC56, LRRC59, LRRC74B, LRRC75B, LRSAM1, LSM12, LSS, LTB, LTB4R, LTB4R2, LTBP4, LTO1, LUC7L, LUC7L3, LY6G5B, LYL1, LYPLA1, LZIC, LZTR1, LZTS2, MAD2L1, MADD, MAGT1, MAIP1, MAMDC4, MAML1, MAN2A2, MAN2C1, MAP1LC3B2, MAP2K7, MAP3K10, MAP3K11, MAP3K12, MAP3K14, MAP3K3, MAP3K6, MAP4K1, MAP4K3, MAPK15, MAPK6, MAPK8IP3, MAPKBP1, MAPRE1, MARCHF5, MARCHF7, MASP2, MAST3, MATCAP1, MAU2, MAVS, MBD3, MBD6, MBTPS2, MCF2L, MCFD2, MCMBP, MDH1, MDM4, MECP2, MED15, MED16, MED22, MED25, MED26, MED28, MEF2B, MEGF6, MESD, METAP1, METAP2, METTL2A, METTL5, METTL9, MGRN1, MIB2, MICAL1, MICALL2, MIER2, MIGA2, MIMS1, MINK1, MINPP1, MISP3, MKNK2, MLLT1, MLLT6, MMADHC, MMGT1, MMP25, MOB1A, MOB2, MOB4, MORF4L1, MORN1, MPP3, MPRIP, MRI1, MRNIP, MROH1, MROH7, MRPL13, MRPL15, MRPL19, MRPL3, MRPL30, MRPL33, MRPL35, MRPL42, MRPL45, MRPS10, MRPS16, MRPS22, MRPS23, MRPS33, MRPS35, MRPS7, MS4A1, MSANTD2, MSH5, MST1, MTA1, MTCH2, MTDH, MTFR1, MTHFD2, MTHFR, MTHFSD, MTMR2, MTMR6, MUSTN1, MVB12B, MXD4, MYBPC3, MYH3, MYH7B, MYL12B, MYL5, MYNN, MYO15A, MYO15B, MYO18A, MYO1F, MYO9B, MZF1, MZT1, N4BP3, NAA15, NAA50, NAA80, NACC2, NADSYN1, NAMPT, NAPB, NBEAL2, NBN, NBPF11, NBPF15, NBPF9, NCDN, NCKAP1, NCKAP5L, NDC1, NDFIP2, NDOR1, NDUFA12, NDUFAB1, NDUFB3, NDUFB5, NDUFS1, NEIL1, NEK7, NEK8, NELFB, NEURL4, NFATC1, NFATC2IP, NFATC4, NFKBID, NFU1, NIBAN2, NIBAN3, NICN1, NIF3L1, NINL, NIP7, NIPA2, NIPSNAP2, NIPSNAP3B, NISCH, NKTR, NLRC3, NLRC5, NLRP1, NLRP9, NMD3, NNAT, NOD1, NOL11, NOL8, NOP10, NOP53, NOTCH1, NOXA1, NPDC1, NPEPL1, NPFF, NPHP3, NPHP4, NPIPA1, NPIPB3, NPIPB5, NPPA, NPTN, NRAS, NRBF2, NRBP2, NRF1, NRIP2, NSL1, NTN5, NUDCD1, NUDT15, NUDT21, NUMA1, NUP188, NUP214, NUP35, NUP37, NUP54, NUS1, NUTM2A, NUTM2F, NXF1, NXT2, OBSCN, OCIAD1, ODAD1, ODF2, OFD1, OGA, OGFOD2, OGFR, OGT, OLA1, OR10AD1, OR52N4, ORMDL2, OSBPL7, OSBPL8, OSTC, OTUD3, OTUD5, OXER1, P2RX2, P2RY11, P2RY8, P4HA1, PABPC1L, PABPN1, PACS2, PAFAH1B2, PAIP1, PAK1IP1, PALD1, PALS1, PAN2, PAOX, PAQR3, PAQR6, PARP10, PARP14, PARP15, PARPBP, PARVG, PASK, PATL2, PAXBP1, PAXX, PBX4, PCBP2, PCED1A, PCF11, PCGF3, PCLAF, PCNP, PCNT, PCP2, PCSK4, PCSK7, PDCD10, PDHX, PDIA6, PDZD4, PERP, PFDN4, PGAM1, PGAM4, PGGHG, PGK1, PGM2, PGM3, PGPEP1, PGS1, PHF1, PHF2, PHF21A, PHF5A, PHKA2, PHKG1, PHKG2, PHRF1, PHYKPL, PICK1, PIDD1, PIGF, PIGK, PIGQ, PIK3CD, PIK3R6, PILRB, PIP5K1C, PITPNM2, PKD1, PKM, PKN3, PLA2G6, PLAC8L1, PLCB2, PLCD4, PLCG1, PLCH2, PLD2, PLEKHA3, PLEKHB2, PLEKHG5, PLEKHH2, PLEKHH3, PLEKHM2, PLGLB2, PLIN4, PLIN5, PLXNA3, PLXNB1, PLXNB3, PMPCA, PNISR, PNKP, PNMA3, PNN, PNO1, PNPLA2, PNPLA6, PNPLA7, PNPLA8, POC1B, POGZ, POLL, POLM, POLR2M, POLRMT, POMP, POMT1, POPDC2, POU3F1, POU6F1, PPAN, PPCS, PPIAL4C, PPIL1, PPIL2, PPOX, PPP1CB, PPP1CC, PPP1R12C, PPP1R13B, PPP1R2, PPP1R26, PPP1R2B, PPP1R3E, PPP1R9B, PPP2CA, PPP3R1, PPP4R3B, PPP6R1, PPP6R2, PRDM15, PRDX3, PRELID3B, PRICKLE4, PRIM1, PRKACA, PRKAG1, PRKD2, PRKRA, PRKRIP1, PROCA1, PRPF3, PRPF31, PRPF38B, PRR12, PRR14, PRR22, PRRC2B, PRRT2, PSD4, PSMA1, PSMA2, PSMA5, PSMC6, PSMD10, PSMD12, PSMD14, PSMD7, PSME3, PSTPIP1, PTCH2, PTGES2, PTGES3, PTK2B, PTPA, PTPN18, PTPN23, PTPN6, PTPRCAP, PTRH1, PUS7L, PVRIG, PWP1, PWWP3A, PYGM, QRICH2, QSOX2, QTRT1, RAB10, RAB11A, RAB11B, RAB11FIP3, RAB18, RAB1A, RAB23, RAB24, RAB2A, RAB5C, RAB5IF, RAB6A, RAB6D, RAB9A, RABEP2, RABGAP1, RABL2A, RABL6, RAC1, RAD9A, RAI1, RALB, RALGDS, RALGPS1, RAMAC, RAN, RANBP3, RAP1B, RAPGEF1, RAPSN, RASA4, RASAL3, RASGRP2, RASSF1, RASSF5, RAVER1, RB1, RBBP8NL, RBM10, RBM14, RBM25, RBM33, RBM39, RBM5, RBM6, RBM7, RCN2, RDH11, RDX, REC8, RECQL5, REEP3, REPIN1, REXO1, REXO4, RFX1, RGL3, RGL4, RGS11, RGS12, RHNO1, RHOT2, RHPN1, RIC3, RNF11, RNF112, RNF123, RNF13, RNF139, RNF166, RNF2, RNF207, RNF208, RNF31, RNF44, RNPC3, ROGDI, RP2, RPE, RPEL1, RPRD1A, RRAGC, RRBP1, RSKR, RSL24D1, RSRC1, RSRP1, RTCB, RTEL1, RTN4, RTP5, RUFY3, RUFY4, RWDD1, RXRA, S1PR4, SAFB, SAFB2, SAMD10, SAP18, SAPCD1, SAR1B, SARDH, SART1, SAXO4, SBF1, SBNO2, SCAF1, SCAF4, SCAI, SCAMP1, SCARF1, SCART1, SCML4, SCNN1D, SCOC, SCRIB, SCRN2, SCYL2, SDHAF3, SDHB, SDHC, SDHD, SDR39U1, SEC11A, SEC16A, SEC23A, SEC23IP, SEC24A, SEC31B, SEC62, SECISBP2, SELENBP1, SELENOF, SELENOO, SELENOT, SEMA4C, SEMA4D, SEMA6C, SEPTIN1, SEPTIN10, SEPTIN2, SEPTIN7, SERINC4, SERPINI2, SETD1A, SETD1B, SETD4, SETD9, SETX, SF1, SF3A2, SFI1, SFSWAP, SFT2D1, SGSH, SGSM2, SGSM3, SH2B1, SH2D3C, SH3BP2, SH3GLB2, SH3TC1, SHANK3, SHC2, SHFL, SHISAL2A, SHOC2, SHROOM1, SIGIRR, SIN3B, SIRAL2, SIX5, SKOR1, SLBP, SLC12A9, SLC13A4, SLC16A11, SLC25A17, SLC25A25, SLC25A27, SLC25A28, SLC25A29, SLC25A32, SLC25A34, SLC25A35, SLC25A40, SLC25A42, SLC25A45, SLC25A53, SLC26A1, SLC26A11, SLC27A1, SLC2A8, SLC30A1, SLC30A6, SLC33A1, SLC34A3, SLC35A3, SLC35E2B, SLC35E3, SLC35F5, SLC35G5, SLC35G6, SLC38A10, SLC38A2, SLC39A10, SLC39A9, SLC6A16, SLC6A7, SLC71A1, SLC9A3, SLC9A8, SLFN14, SLX4, SMARCA4, SMIM13, SMIM15, SMNDC1, SMPD3, SNAI3, SNAPC4, SNRNP27, SNRNP70, SNRPG, SNX3, SNX30, SNX6, SOAT2, SOX8, SPACA4, SPACA6, SPACA9, SPAST, SPATA25, SPATC1, SPCS2, SPDYE1, SPDYE5, SPDYE6, SPG7, SPHK2, SPOUT1, SPPL2A, SPPL2B, SPRN, SPSB3, SPTAN1, SPTBN5, SPTY2D1, SRCIN1, SREK1IP1, SRGAP3, SRI, SRP72, SRP9, SRRD, SRRM2, SRRM5, SRRT, SRSF11, SRSF4, SRSF5, SS18L1, SSBP4, SSR1, SSR3, SSTR3, ST13, ST6GALNAC6, STAM2, STAMBP, STAT2, STK11, STK11IP, STK36, STKLD1, STMP1, STPG3, STRAP, STRC, STX16, STX17, STXBP1, STXBP2, STYX, SUCLA2, SUGP1, SUGP2, SUMO1, SUMO2, SUPT4H1, SURF2, SURF6, SYMPK, SYNE1, SYNE3, SYNGAP1, SYPL1, SYTL1, TAF13, TAF1B, TAF1C, TAF6L, TANK, TAOK2, TAS2R14, TAS2R4, TBC1D10C, TBC1D13, TBC1D15, TBC1D17, TBC1D23, TBC1D3, TBC1D3B, TBC1D3C, TBC1D3H, TBCD, TBX19, TBX21, TCAP, TCEA1, TCIRG1, TCTN3, TDG, TDP2, TECPR1, TELO2, TENT4A, TEP1, TEPSIN, TESK1, TESPA1, TEX30, TFAM, TFB2M, TFEB, TGM1, THAP1, THBS3, TIMM8B, TIPRL, TJAP1, TLR9, TM2D1, TM2D2, TMA16, TMBIM1, TMBIM6, TMC8, TMCO1, TMED10, TMED2, TMED5, TMED7, TMEM106B, TMEM106C, TMEM123, TMEM126A, TMEM14A, TMEM14B, TMEM14C, TMEM151B, TMEM175, TMEM182, TMEM184C, TMEM185B, TMEM250, TMEM259, TMEM263, TMEM267, TMEM268, TMEM80, TMEM86B, TMEM87B, TMEM8B, TMEM94, TMPRSS5, TMTC3, TMX1, TMX2, TNFRSF13B, TNFRSF13C, TNFRSF14, TNFRSF25, TNFRSF4, TNFSF14, TNK2, TNNT2, TNPO1, TNPO2, TNRC6A, TNRC6C, TNS2, TNXB, TOGARAM2, TOM1L2, TOMM22, TOP3B, TOR2A, TPI1, TPRN, TRABD, TRAF1, TRAF2, TRAF3IP3, TRAF5, TRANK1, TRAPPC14, TREX2, TRIAP1, TRIM3, TRIM41, TRIM46, TRIM52, TRIM66, TRMT1, TRMT10B, TRMT2A, TRPV1, TRUB1, TSC1, TSC2, TSC22D4, TSN, TSNARE1, TSNAX, TSPAN32, TSPOAP1, TSPYL2, TSSK3, TSSK4, TSSK6, TTBK1, TTC14, TTC16, TTC21A, TTC24, TTC31, TTF1, TTLL10, TTLL11, TTLL3, TTLL9, TTN, TUBA1B, TUBA1C, TUBG2, TUBGCP6, TUT1, TWF1, TWSG1, TXNDC9, TYK2, U2AF1L4, UAP1L1, UBA2, UBA7, UBAC1, UBALD1, UBAP1L, UBASH3A, UBE2D1, UBE2D3, UBE2E1, UBE2G2, UBE2K, UBE2N, UBE2NL, UBE2Q2, UBE2V2, UBE2W, UBN2, UBQLNL, UBXN11, UBXN2A, UCHL5, UCK1, UCP3, UEVLD, UGP2, ULK3, UNKL, UPF1, UPF3A, UQCRC2, UQCRHL, USHBP1, USO1, USP14, USP19, USP36, UTP18, UVSSA, VAMP1, VAMP7, VAV2, VBP1, VDAC2, VENTX, VMA12, VMAC, VN1R1, VPS13A, VPS16, VPS25, VPS26A, VPS29, VPS35, VPS9D1, VRK2, VSIG8, VTA1, WAS, WDFY4, WDR12, WDR19, WDR27, WDR37, WDR43, WDR5, WDR59, WDR6, WDR81, WDR83, WDR90, WDR97, WDTC1, WFIKKN1, WHAMM, WHRN, WIZ, WNT1, WNT10B, WRAP73, WSB2, WWP2, XAB2, XPC, XRCC1, XRCC4, XRCC5, XRCC6, YEATS4, YIPF4, YIPF5, YIPF6, YJEFN3, YJU2B, YME1L1, YPEL3, YRDC, YTHDF3, YWHAB, YWHAE, YWHAQ, YWHAZ, YY1, ZAP70, ZBP1, ZBTB17, ZBTB32, ZBTB34, ZBTB40, ZBTB41, ZBTB43, ZBTB46, ZBTB47, ZBTB48, ZBTB49, ZC3H12D, ZC3H15, ZC3H4, ZCCHC18, ZCRB1, ZDHHC11, ZDHHC20, ZDHHC8, ZER1, ZFP41, ZFPM1, ZFR, ZFYVE27, ZFYVE28, ZGLP1, ZGPAT, ZMAT1, ZMIZ2, ZMPSTE24, ZMYM3, ZMYND15, ZMYND19, ZNF10, ZNF133, ZNF142, ZNF143, ZNF160, ZNF169, ZNF205, ZNF207, ZNF211, ZNF224, ZNF23, ZNF236, ZNF266, ZNF276, ZNF296, ZNF324, ZNF324B, ZNF333, ZNF335, ZNF337, ZNF345, ZNF354B, ZNF358, ZNF410, ZNF414, ZNF418, ZNF44, ZNF444, ZNF446, ZNF468, ZNF497, ZNF500, ZNF512B, ZNF513, ZNF514, ZNF517, ZNF540, ZNF546, ZNF547, ZNF548, ZNF554, ZNF577, ZNF579, ZNF580, ZNF589, ZNF594, ZNF618, ZNF628, ZNF639, ZNF646, ZNF653, ZNF683, ZNF692, ZNF696, ZNF700, ZNF707, ZNF768, ZNF775, ZNF782, ZNF784, ZNF785, ZNF786, ZNF789, ZNF79, ZNF80, ZNF814, ZNF83, ZNF831, ZNF837, ZNF839, ZNF841, ZNF862, ZPR1, ZRSR2, ZSCAN18, ZSWIM8, ZWILCH, ZZEF1
